Source: Rummagene, which extracts columns of genes from supplementary tables. Genes are given as human symbols even where the study used another organism, and not in the table's order.

Genes (15): ARID1B, ARID2, BRAF, DDX3X, FLT1, GRM3, KIT, KMT2A, MAP2K1, MECOM, NF1, NRAS, RAC1, SETD2, TP53
Column: MOL2-13-171-s004.xlsx-Table_S3-Table_S3
Caption: molecular unique identifiers to enable the detection of low frequency mutations in plasma ctDNA (**Table S3**)  Table S3. Comparison of SNVs in tissue and plasma biopsies  Click here for additional data file

Genes (23): ARID1B, ARID2, BRAF, CTNNB1, DDX3X, FLT1, GNAQ, GRM3, HRAS, IDH1, KIT, KMT2A, MAP2K1, MECOM, MRPS31, NF1, NRAS, PIK3CA, PPP6C, RAC1, RB1, SETD2, TP53
Column: MOL2-13-171-s003.xlsx-Table_S2-Unnamed_1
Caption: GRM3 (38%), TERT promoter (33%), NRAS (25%), NF1 (21%), and TP53 (21%) (Fig. 1, **Table S2**)  Table S2. NGS mutational profile of study cohort  Click here for additional data file

Paper: PMC6360370
